Paper: PMC8390165
Gene lists read by software from the paper's tables and supplementary files (Rummagene). Names were converted to human gene symbols, whatever the organism studied; row order is not kept.

Column: 5516399.f1.docx-0-T_cell_activation
Caption: Table S1: flow cytometry antibody combination use table. Table S2: the follow-up information of CRC patients (N = 13). Figure S1: gating strategy from one representative SN cell  Click here for additional data file
Genes (6): CD28, CD8A, ICOS, TNFRSF18, TNFRSF4, TNFRSF9
